Source: Rummagene, which extracts columns of genes from supplementary tables. Genes are given as human symbols even where the study used another organism, and not in the table's order.

Genes (120): ABCA3, ADCY9, ALG1, AMDHD2, ANKS3, ATP6V0C, BICDL2, BRICD5, C16orf89, C16orf90, CASKIN1, CCNF, CDIP1, CEMP1, CLCN7, CLDN6, CLDN9, CORO7, CRAMP1, CREBBP, DNAAF8, DNAJA3, DNASE1, DNASE1L2, E4F1, ECI1, EEF2KMT, ELOB, EME2, FAHD1, FLYWCH1, FLYWCH2, GFER, GLIS2, GLYR1, HAGH, HCFC1R1, HMOX2, HS3ST6, IFT140, IFT38, IGFALS, IL32, KCTD5, KREMEN2, MAPK8IP3, MEFV, MEIOB, MGRN1, MLST8, MMP25, MRPS34, MSRB1, NAA60, NAGPA, NDUFB10, NHERF2, NME3, NMRAL1, NOXO1, NPW, NTHL1, NTN3, NUBP2, NUDT16L1, OR1F1, OR2C1, PAM16, PAQR4, PDPK1, PGP, PKD1, PKMYT1, PPL, PRSS21, PRSS22, PRSS27, PRSS33, PTX4, RAB26, RNF151, RNPS1, ROGDI, RPL3L, RPS2, SEC14L5, SEPTIN12, SLX4, SPSB3, SRL, SRRM2, SYNGR3, TBC1D24, TBL3, TEDC2, TELO2, TFAP4, THOC6, TIGD7, TMEM204, TNFRSF12A, TRAF7, TRAP1, TSC2, UBALD1, UBN1, UNKL, UQCC4, VASN, ZG16B, ZNF174, ZNF200, ZNF205, ZNF213, ZNF263, ZNF500, ZNF597, ZNF75A, ZSCAN10, ZSCAN32
Column: 1750-1172-8-62-S1.xlsx-KB_323_161171-Gene
Caption: genes within the critical region. The mean exome read depth for the sample was **1**  Additional file 1: Table S1Coverage of genes within the mapped region by exome and Sanger sequencing. CCDS genes within the mapped region (including multiple gene isoforms) are listed indicating mean coverage by exome sequencing, percentage of bases covered greater than 5× by exome sequencing, and whether the gene was Sanger sequenced  Click here for file

Paper: PMC3644499
